Paper: PMC3596275
Source: Rummagene, which extracts columns of genes from supplementary tables. Genes are given as human symbols even where the study used another organism, and not in the table's order.

Column: pone.0058574.s004.doc-0-Gene_symbol
Caption: FOXC2, IL1RN, MMP2, MMP3, NOTCH1, PDGFRB, SOX10, WNT11, ratios ≧−1.5 in the pcDNA3.0-GLIPR-2-transfected cells (**Table S1**)  All 84 genes results of RT2 Profiler™ PCR Array Human Epithelial to Mesenchymal Transition (PAHS-090A). CTNNB1, EGFR, ITGAV, SNAI2, SPARC, STEAP1, VCAN and VIM were up-regulated (ratios ≧1.5); CDH1, FGFBP1, FOXC2, IL1RN, MMP2, MMP3, NOTCH1, PDGFRB, SOX10 and WNT11 were down-regulated (ratios ≧−1.5).(DOC)  Click here for additional data file
Genes (83): VPS13A, TGFB2, NOTCH1, AHNAK, TIMP1, GNG11, BMP1, F11R, FGFBP1, VIM, IL1RN, OCLN, DESI1, SOX10, CDH2, FOXC2, VCAN, CALD1, ZEB2, MMP9, WNT11, SNAI1, PDGFRB, PTK2, TCF3, STEAP1, MAP1B, MMP3, CAV2, ITGA5, FZD7, WNT5A, COL3A1, TMEFF1, SPP1, SPARC, MST1R, SMAD2, SERPINE1, AKT1, KRT7, ITGAV, TGFB3, DSP, ILK, TWIST1, TFPI2, TSPAN13, WNT5B, ZEB1, PLEK2, BMP7, MSN, KRT14, MMP2, NUDT13, CAMK2N1, SNAI2, ERBB3, COL5A2, CDH1, IGFBP4, JAG1, ITGB1, RGS2, TGFB1, MITF, COL1A2, FN1, PTP4A1, ESR1, TMEM132A, DSC2, KRT19, NODAL, EGFR, TCF4, GSC, GSK3B, STAT3, RAC1, SNAI3, CTNNB1

Column: pone.0058574.pdf-1-Gene
Genes (6): PDGFRB, EGFR, CDH1, VIM, VCAN, IL1RN
